Paper: PMC5752454
Source: Rummagene, which extracts columns of genes from supplementary tables. Genes are given as human symbols even where the study used another organism, and not in the table's order.

Column: oncotarget-08-108430.nxml--RT-PCR_primers
Caption: Neurospheres treated or not with 8µM GW647**1**  Specific primer setsGene symbolHMGCRMVKFDPSFDFT1RABGGTALDLRβ2M
Genes (6): FDFT1, FDPS, HMGCR, LDLR, MVK, RABGGTA
